Paper: PMC2956841
Gene lists read by software from the paper's tables and supplementary files (Rummagene). Names were converted to human gene symbols, whatever the organism studied; row order is not kept.

Column: v1.xml-Table_1-Gene
Genes (7): CTLA4 IL12RB2 PDCD1 PTPN22 STAT4 TNF VDR
